Gene lists read by software from the paper's tables and supplementary files (Rummagene). Names were converted to human gene symbols, whatever the organism studied; row order is not kept.

Genes (1698): AARS2, AASDHPPT, ABCA4, ABCB10, ABCC1, ABCC8, ABCG4, ABHD16A, ABHD2, ABI2, ACACB, ACADL, ACE, ACE2, ACKR1, ACKR4, ACOT1, ACOT2, ACP1, ACSBG1, ACSL1, ACSL3, ACTL6B, ACTN2, ADA2, ADAM10, ADAM11, ADAM29, ADAM30, ADAMDEC1, ADAMTS13, ADAMTS17, ADAMTS4, ADAMTS7, ADARB2, ADD1, ADGRB2, ADGRD2, ADH1A, ADIPOQ, ADIPOR2, ADM, ADORA1, ADORA2A, ADRA1D, ADSS1, AGER, AGO1, AGO3, AGPAT1, AGPAT4, AGTR1, AIRE, AK3, AK9, AKAP12, AKAP7, AKR1B10, AKT1, AKT2, AKT3, ALDH1A3, ALDH3B1, ALDOA, ALOX12B, ALOX15B, ALOXE3, ALPI, AMHR2, AMT, ANGPTL4, ANP32A, ANPEP, AOC2, AOX1, AP1S2, AP3M1, AP3S2, APC2, APEX1, APH1A, APOC1, APOC4, APOF, APOL1, APOL2, APOL6, APOO, APP, AQP10, AQP2, AQP8, AREG, ARF3, ARG2, ARHGAP1, ARHGAP26, ARHGAP6, ARHGDIA, ARHGDIB, ARHGEF19, ARHGEF4, ARHGEF6, ARHGEF7, ARL8B, ARPC3, ARPC4, ARPC5, ARPC5L, ARPP19, ASAH2B, ASCL1, ASIC2, ASXL2, ATF2, ATG12, ATG2A, ATG4B, ATG4D, ATG5, ATG9A, ATG9B, ATMIN, ATP1A2, ATP2B4, ATP2C1, ATP5F1E, ATP5PO, ATP6V0B, ATP6V0C, ATP6V0D1, ATP6V1D, ATP6V1G1, ATP6V1G2, AXIN2, AXL, B4GAT1, BABAM2, BAG4, BAK1, BAP1, BAX, BCAN, BCAT2, BCL2, BCL2A1, BCL2L1, BCL2L10, BCL6, BDNF, BDP1, BET1L, BGLAP, BHLHA15, BHLHE22, BHLHE40, BID, BIK, BLOC1S3, BLVRB, BMP3, BMP8A, BOD1, BPGM, BRCC3, BTG1, BTK, C1QBP, CABIN1, CABLES1, CACNA1B, CACNA1I, CACNB3, CACNG1, CACNG2, CACNG3, CACNG5, CACNG6, CACNG7, CACNG8, CACYBP, CALB1, CALCA, CALCR, CALCRL, CAMK2A, CAMK2G, CAPN5, CAPN6, CAPN9, CAPNS1, CARM1, CASP12, CASP14, CASP2, CASP3, CASP5, CASP6, CASP7, CASP8, CASQ1, CASR, CATSPER2, CAV3, CAVIN1, CBL, CBR1, CBX1, CBX3, CBX7, CCL1, CCL17, CCL18, CCL20, CCL22, CCL4, CCL5, CCNB1, CCNB3, CCND1, CCNE2, CCNF, CCNG1, CCNG2, CCNH, CCR1, CCR7, CCR8, CCR9, CCS, CD209, CD22, CD247, CD27, CD28, CD36, CD3E, CD3G, CD40LG, CD44, CD74, CD86, CD8A, CD99, CDA, CDC42EP3, CDC42EP4, CDC42SE1, CDC7, CDH1, CDH11, CDH15, CDH16, CDH19, CDH24, CDH8, CDIPT, CDK15, CDK16, CDK17, CDK3, CDK4, CDK5, CDK5R1, CDK6, CDK8, CDKN1A, CDKN1C, CDKN2D, CDO1, CELSR2, CENPL, CENPP, CER1, CERK, CES1, CES4A, CFL2, CGA, CHAC1, CHD5, CHI3L1, CHMP1A, CHMP2B, CHMP6, CHN1, CHPF, CHRFAM7A, CHRM1, CHRM4, CHRNA9, CHST1, CHST12, CHST4, CIAO2A, CIITA, CISH, CKM, CKS1B, CKS2, CLCN3, CLDN11, CLDN15, CLDN18, CLDN2, CLDN9, CLEC4E, CLEC7A, CLK3, CLTC, CLU, CMKLR1, CNGB3, CNMD, CNN1, CNOT3, CNOT7, CNOT9, CNR2, CNTN6, CNTNAP1, COL11A1, COL1A1, COL20A1, COL23A1, COL26A1, COL5A3, COL8A2, COL9A3, COLEC12, COMP, COPB1, COPS4, COPS7B, COPZ1, COQ2, COX4I2, COX7C, COXFA4, COXFA4L2, CPA3, CPA5, CPLX1, CPLX2, CPLX3, CPLX4, CPM, CPOX, CPS1, CPSF4, CR2, CRB3, CRCP, CREB1, CREB3L1, CREBZF, CRHR1, CRHR2, CRK, CRKL, CRLS1, CRYL1, CS, CSF1, CSF1R, CSF3R, CSK, CSNK1G1, CSPG4, CTNS, CTPS2, CTRC, CTSE, CTSV, CTSW, CX3CL1, CX3CR1, CXADR, CXCL10, CXCL2, CXCL6, CXCL9, CXCR1, CXCR2, CXCR5, CXCR6, CYBB, CYBRD1, CYCS, CYFIP2, CYP19A1, CYP1A2, CYP1B1, CYP26B1, CYP27B1, CYP2F1, CYP2W1, CYP3A5, CYP4A11, CYP4A22, CYP4F12, CYP4F3, CYP8B1, CYTH1, DAPK2, DBT, DCP1A, DCTN1, DDR1, DDX17, DEFB118, DEFB132, DGAT1, DGKZ, DHRS9, DHTKD1, DHX15, DIABLO, DIO2, DKKL1, DLG5, DLL1, DLL4, DMAC2L, DNAJB12, DNAJB5, DNAJC16, DNAJC17, DNAJC24, DNAJC30, DNAJC5G, DOK4, DOK6, DOK7, DOT1L, DPF1, DPP9, DPPA4, DPYSL4, DRD1, DRD2, DSC2, DSE, DTD2, DTX3, DTX4, DUSP10, DUSP15, DUSP16, DUSP18, DUSP2, DUSP4, DUSP5, DUSP9, DUT, DYRK1A, DYRK3, E2F3, E2F5, ECHDC3, ECM1, EDIL3, EDN1, EEF1AKMT1, EEF2, EFNA2, EFNA4, EFNB1, EFNB3, EGLN1, EGR4, EHHADH, EHMT1, EIF1AX, EIF2AK1, EIF3I, EIF4A1, EIF4EBP2, EIF4G2, EIF4H, EIF5A, ELK1, ELOC, ELOVL2, EMP1, ENO1, ENO2, ENPP1, ENPP7, ENSA, ENTPD3, ENTPD4, EP300, EPAS1, EPHA10, EPHA2, EPHA4, EPHB3, EPHB4, EPHX1, EPHX2, EPO, EPS8, ERBB2, EREG, ERFE, ERRFI1, ESRRB, ETFA, ETNK2, ETS1, EXO1, EXOC2, EXOSC3, EXTL2, EZH2, EZR, F2RL2, F8, F9, FAAP24, FABP1, FADD, FADS2, FAM20B, FANCF, FAP, FARP2, FBP2, FBXL19, FCAMR, FCGR1A, FCSK, FGD1, FGF1, FGF11, FGF14, FGF16, FGF20, FGF23, FGF7, FGFR3, FGR, FICD, FIS1, FKBP1A, FLCN, FLNB, FLOT2, FLT3LG, FMO4, FOLR1, FOSB, FOSL1, FOXA2, FOXC1, FOXC2, FOXO1, FOXP1, FRK, FRMD6, FRS2, FSCN1, FSHR, FST, FURIN, FYN, G6PC3, GAA, GAB2, GABBR2, GABPA, GABPB1, GABRA3, GABRG1, GABRP, GAD2, GALNS, GAS2, GATA6, GATAD2B, GBA1, GBP7, GCG, GCH1, GCK, GDF15, GDF2, GDNF, GFPT2, GFRA3, GFRA4, GGT7, GHRHR, GIT2, GJB2, GJC1, GJC3, GJD2, GLB1, GLIS1, GLIS2, GLO1, GLP1R, GLP2R, GLRX, GLUL, GMDS, GNA11, GNAI1, GNAI2, GNAO1, GNAQ, GNAS, GNAT1, GNB3, GNG12, GNG13, GNG2, GNG3, GNG4, GNG5, GNGT1, GNGT2, GNPDA1, GNPNAT1, GOSR1, GOT2, GPD2, GPER1, GPR156, GPR15LG, GPR173, GPR179, GPR180, GPR20, GPR22, GPR26, GPR34, GPR37L1, GPR45, GPR52, GPR6, GPR62, GPR88, GPRC5A, GPRIN1, GPX1, GPX3, GPX4, GPX5, GPX8, GRAP2, GRIA3, GRIA4, GRIK5, GRIN1, GRIN2B, GRK2, GRK6, GRM4, GSDMB, GSTA4, GSTM1, GSTM2, GSTZ1, GTF2A2, GTF2E1, GTF2F2, GYS1, GYS2, H2AX, H2AZ2, H2BW2, H6PD, HAAO, HACD2, HADHA, HAP1, HAVCR2, HCN1, HCN3, HDAC1, HDAC11, HDAC3, HEXD, HGF, HGS, HHAT, HIF3A, HIPK2, HK3, HLA-DMA, HLA-DMB, HLA-DOA, HLA-DOB, HLA-DQA1, HLA-DQA2, HLA-DQB1, HLA-DQB2, HMGA1, HMGA2, HMGCS1, HMGCS2, HMGN1, HNF4A, HNRNPA1, HOMER3, HOXA1, HOXA3, HOXA5, HOXB3, HOXB5, HOXC4, HOXD10, HPGDS, HPN, HPS3, HRH2, HRH3, HS3ST1, HS6ST1, HS6ST3, HSD17B11, HSPA1L, HSPA6, HSPB6, HSPB7, HSPBP1, HTR2A, HTR2C, HTRA1, IARS1, ICA1, ICAM2, ICAM4, ICAM5, ICOS, ID3, IDH2, IFIT2, IFITM1, IFITM2, IFITM3, IFITM5, IFNE, IFNK, IGF2, IGF2R, IGFBP4, IGFBP5, IGFBP6, IGFBP7, IKBKE, IKBKG, IL10RA, IL12RB1, IL13, IL17A, IL1RN, IL21R, IL23R, IL27, IL33, IL36B, IL36G, IL36RN, IL3RA, IL6R, IL6ST, IL7, IL7R, IL9R, ILF2, ING1, INHBB, INMT, INPP5K, INPPL1, INS, IP6K1, IPPK, IRF1, IRF2, IRF5, IRF8, IRS1, ISY1-RAB43, ITGA11, ITGA5, ITGA8, ITGB1, ITGB4, ITPKB, ITSN1, IVD, JAG1, JAK2, JAM2, JAM3, JARID2, JCHAIN, JUNB, KAT2B, KCNIP3, KCNJ12, KCNJ3, KCNJ6, KCNJ8, KCNMB1, KCNT2, KDELR2, KDELR3, KDM6B, KEAP1, KIR2DL4, KIR3DL1, KIR3DL2, KIR3DL3, KIT, KITLG, KLF1, KLF11, KLF2, KLF4, KLK4, KLK5, KLK6, KLK7, KLRD1, KPNA2, KPNA4, KPNA5, KRAS, KREMEN2, KRT13, KRT14, KRT15, KRT16, KRT24, KRT31, KRT4, KRT40, KRT6B, KRT72, KRT75, KRT77, KRT80, KRT83, KRT84, KRT86, KRT9, KSR1, KYNU, LACC1, LAIR1, LALBA, LAMTOR1, LASP1, LAT, LATS2, LBP, LBR, LCK, LCLAT1, LCN2, LCN6, LCN8, LCT, LDHA, LDHD, LDLR, LDLRAP1, LEF1, LEFTY2, LETM1, LFNG, LGALS9, LGR4, LHX5, LIF, LIFR, LIG3, LILRB4, LIN28A, LIN28B, LINGO1, LIPA, LIPE, LOX, LPAR1, LPAR2, LPAR5, LPO, LRP1, LRP6, LRRC38, LRRC4C, LRRC55, LRRK2, LSM11, LSM12, LSM2, LSS, LYST, LYVE1, LYZ, MADD, MAF, MAFG, MAFK, MAGOH, MAP1LC3A, MAP1LC3B, MAP2K1, MAP2K2, MAP2K3, MAP2K4, MAP2K5, MAP3K11, MAP3K12, MAP3K6, MAP4K4, MAPK13, MAPK14, MAPK15, MAPK3, MAPK4, MAPK7, MAPK8IP1, MAPK8IP3, MAPKAPK2, MAPRE3, MAPT, MARCKS, MARK2, MAS1, MASP1, MAT2B, MATK, MATN3, MAVS, MAX, MBD1, MBD2, MBP, MBTPS1, MCAM, MDH2, MDM4, MDP1, MED10, MED16, MED18, MED20, MEGF6, MET, MEX3B, MGLL, MICB, MIF, MLLT11, MLST8, MMP1, MMP14, MMP2, MMP25, MMS19, MMUT, MPO, MPPED2, MPZ, MRAS, MRI1, MSMO1, MSN, MSR1, MST1, MT-ATP6, MT-ND4L, MT1H, MT1X, MT2A, MTA1, MTA2, MTA3, MTMR3, MTMR6, MUC1, MYB, MYCN, MYD88, MYH9, MYL12A, MYL3, MYL6, MYL9, MYRF, NADK, NADK2, NAGPA, NAMPT, NAPA, NAPSA, NARS1, NARS2, NCF1, NCK2, NCOR2, NCR2, NCS1, NDEL1, NDRG1, NDST1, NDUFA11, NDUFB10, NDUFS6, NDUFS7, NDUFV3, NECTIN1, NECTIN2, NEFH, NEK7, NEU1, NEUROD1, NFIC, NFIX, NGFR, NKX2-2, NKX2-5, NKX6-1, NLRP14, NLRP4, NMB, NME1, NME3, NME6, NMI, NMNAT3, NMUR1, NOG, NOS1, NOS1AP, NOTCH1, NOTCH2, NOTUM, NOX4, NPFFR1, NPM1, NPPA, NQO2, NR5A2, NR6A1, NRG1, NRGN, NRIP2, NSL1, NT5C1A, NTF3, NTF4, NTN1, NTN5, NTNG2, NTRK3, NTS, NTSR2, NUCLEOLIN, NUDT18, NUDT4, NUMA1, NUMBL, NUP43, NUPR1, NXN, NXPH2, OBP2A, OCA2, OCLN, OPN1LW, OPN4, ORAI2, ORAI3, OS9, OSCAR, OTX1, P2RX4, P2RX5, P2RX6, P2RX7, P2RY11, P2RY12, P2RY14, P2RY8, P4HB, PABPN1, PACSIN1, PAEP, PAIP2, PAK1, PAK3, PAK4, PAK6, PALB2, PALM2AKAP2, PAM16, PAOX, PARP10, PARP11, PARP15, PARP3, PARP6, PARVA, PAX2, PAX4, PAX5, PCBD1, PCBP2, PCGF1, PCGF6, PCK2, PCYOX1, PDCD1, PDCD1LG2, PDCD4, PDE2A, PDE4A, PDE6G, PDGFRA, PDGFRB, PDHB, PDIA6, PDK2, PDK4, PDPK1, PDX1, PEA15, PEAK1, PER2, PFKFB3, PFKL, PFN2, PGF, PHB1, PHF1, PHF10, PHF19, PHLPP2, PIAS4, PIK3C2G, PIK3CA, PIK3CD, PIK3R2, PIK3R6, PIP5K1A, PIP5K1C, PKIA, PKN1, PLA1A, PLA2G15, PLA2G2C, PLA2G2D, PLA2G2F, PLA2G4F, PLCB1, PLCB2, PLCB3, PLCG1, PLD2, PLD3, PLEKHA3, PLEKHG5, PLIN1, PLIN3, PLK1, PLN, PLPP1, PLPPR2, PMAIP1, PMEPA1, PML, PMM1, PMP2, PNLIPRP1, PNOC, PNPLA1, PNPT1, PODXL2, POLD4, POLR1C, POLR2C, POLR2F, POLR2G, POLR2J, POR, POU2F1, POU2F2, POU3F1, PPARG, PPID, PPM1F, PPM1G, PPM1M, PPP1CC, PPP1R10, PPP1R12B, PPP1R12C, PPP1R14D, PPP1R1A, PPP1R1B, PPP1R3D, PPP1R8, PPP2CA, PPP2CB, PPP2R2A, PPP2R2D, PPP2R3A, PPP2R5B, PPP2R5C, PPP3R1, PPP4R1, PPTC7, PRDM16, PRDX5, PREX1, PRG2, PRKACA, PRKACB, PRKAG2, PRKAR1A, PRKAR1B, PRKCA, PRKCD, PRKCE, PRKCI, PRKCQ, PRKN, PRKRA, PRLHR, PRMT2, PRODH, PRODH2, PRP4K, PRPF18, PRPF38A, PRPH, PRPS1, PRR5, PRSS22, PRSS33, PSAT1, PSEN2, PSMA1, PSMA2, PSMA4, PSMC6, PSMD10, PSMD13, PSME3, PSMF1, PTBP1, PTCH1, PTCH2, PTEN, PTGDS, PTGIS, PTGS2, PTHLH, PTPA, PTPN12, PTPN18, PTPN21, PTPN22, PTPN23, PTPN4, PTPN7, PTPRF, PTPRJ, PTPRN, PTPRT, PTS, PVR, PYCR3, PYGB, QKI, RAB39A, RAB3A, RAB3B, RAB4B, RAB5B, RAB6A, RAB9B, RABIF, RAC1, RACGAP1, RAD52, RAE1, RAET1L, RAF1, RALGDS, RAMP2, RAP1A, RAP1B, RAP2A, RARA, RASGRF1, RASSF5, RBL2, RBM38, RBP5, RBP7, RCAN1, RCC1, RCVRN, RDH11, RDH12, RDH14, RDH16, RDH8, RECK, REL, RELA, REN, RFC5, RFNG, RFXAP, RGN, RGR, RGS1, RGS10, RGS11, RGS16, RGS17, RGS4, RGS5, RGS9BP, RHO, RHOB, RHOC, RHOJ, RHOQ, RHOT1, RHOU, RHPN1, RHPN2, RIMS1, RIPK3, RNASE2, RNASE3, RNASEL, ROCK1, RORA, RORB, RPH3A, RPL13A, RPL14, RPL23, RPL30, RPL31, RPL34, RPL37, RPL38, RPRM, RPS10, RPS15, RPS15A, RPS24, RPS6KA4, RRAGC, RRAS, RTN4, RUNX1, RUNX3, S100A12, S100A16, S100A2, S100A3, S100A5, S100A7, S100A7A, S1PR2, S1PR3, SACS, SARS1, SBNO2, SC5D, SCN1B, SCN2B, SCN3B, SCN4B, SCN7A, SCN8A, SCNN1A, SCNN1G, SCP2, SDC1, SDHD, SDR9C7, SELENOI, SELL, SELPLG, SEMA3D, SEMA3G, SEMA4B, SEMA4D, SENP5, SEPTIN3, SEPTIN4, SEPTIN8, SEPTIN9, SERBP1, SERPINA4, SERPINA7, SERPINF2, SERPING1, SESN1, SET, SETD7, SF3B3, SFN, SFTPA2, SGPP1, SH2D1A, SH3GL1, SH3GL2, SH3GL3, SH3GLB2, SHC3, SHF, SIRPA, SIRT1, SIRT6, SIX3, SKA1, SKP2, SLC10A1, SLC10A2, SLC12A5, SLC16A2, SLC16A3, SLC18A2, SLC1A1, SLC1A2, SLC1A3, SLC1A5, SLC1A7, SLC22A13, SLC23A3, SLC25A42, SLC27A4, SLC29A1, SLC2A8, SLC32A1, SLC36A1, SLC39A8, SLC3A2, SLC46A1, SLC48A1, SLC4A1, SLC4A10, SLC4A5, SLC52A2, SLC5A1, SLC6A1, SLC7A1, SLC7A5, SLC9A1, SLC9A2, SLC9A3, SLIT2, SMAD1, SMAD4, SMAD6, SMAD7, SMARCC2, SMARCD1, SMARCD2, SMC1A, SMC3, SMO, SMOX, SNAI1, SNAI2, SNAP25, SNCB, SNCG, SNRNP70, SNRPD2, SNTB2, SNX10, SORBS1, SORD, SOX12, SOX13, SPAM1, SPARCL1, SPRY2, SPTSSA, SPTSSB, SRD5A3, SRP19, SRSF3, SSR4, STAG2, STAT1, STAT4, STEAP3, STIM1, STMN1, STMN3, STRA6, STRBP, STX1A, STYK1, STYX, SULT1B1, SUMF1, SUMO3, SUV39H1, SYN1, SYT1, SYT11, SYT2, SYT5, SYT7, SYT9, TAAR2, TAB1, TAF13, TAF5L, TAFAZZIN, TAS1R3, TAS2R14, TAS2R7, TCF19, TCF4, TCF7, TCF7L1, TCF7L2, TCL1A, TDO2, TDRD7, TERF1, TET2, TET3, TFAP2A, TFAP2C, TFAP2E, TFE3, TFEB, TFPI, TFR2, TFRC, TGFA, TGFB3, TGM2, TGM6, TGS1, THBD, THRA, THRSP, THY1, TIAM1, TICAM1, TIMD4, TIMM17A, TIMP2, TIRAP, TKTL1, TLN1, TLR6, TLX2, TMEFF2, TMSB4Y, TNFRSF11A, TNFRSF13C, TNFRSF1B, TNFSF10, TNFSF11, TNFSF12-TNFSF13, TNFSF13, TNFSF14, TNFSF15, TNFSF8, TNK1, TNK2, TNNC1, TNNI1, TNNI3, TNS2, TOB1, TOMM34, TOMM40, TOMM40L, TP53AIP1, TP53BP2, TP53INP1, TPD52, TPI1, TPM1, TPM2, TRAF5, TRH, TRIB3, TRPC3, TRPM7, TRPV1, TRPV4, TRPV6, TSC22D3, TSEN15, TSLP, TSN, TUB, TUBA1A, TUBA1C, TUBB2A, TUBB4A, TWIST2, TYR, UBA52, UBAC2, UBE2D3, UBE2D4, UBE2E2, UBE2G1, UBE2R2, UBE2V2, UBE2W, UCHL1, UCHL5, UCK2, UCKL1, UCP3, ULBP2, ULK1, UQCRH, URAD, UROC1, USF1, USP1, USP12, USP18, USP2, USP21, USP27X, USP39, USP46, USP6, USP6NL, UXS1, VAMP2, VANGL1, VASH2, VAV1, VAV2, VAV3, VDR, VEGFA, VEGFD, VHL, VIM, VPS26A, VPS37B, VPS4A, VTI1A, VTI1B, VTN, WASF1, WASF3, WNT16, WNT3A, WNT4, WNT5A, WNT7B, WNT8B, XAF1, XBP1, XCR1, XPC, XRCC4, XYLT1, YES1, YKT6, YPEL3, YWHAG, YWHAH, ZBTB12, ZCRB1, ZDHHC17, ZEB1, ZEB2, ZFHX3, ZFP36, ZNF148, ZNF24, ZNF423, ZNF875, ZWILCH
Column: PHY2-12-e16016-s002.xlsx-1-Unnamed_5

Genes (1302): AADAC, AARS1, ABCB4, ABLIM2, ABRAXAS1, ACAD8, ACADM, ACADSB, ACKR4, ACO2, ACOX2, ACP3, ACSBG2, ACTC1, ACTL6B, ACTR3, ACVR1, ADA, ADAM12, ADAMDEC1, ADAMTS13, ADAMTS9, ADCY3, ADCY6, ADD1, ADD3, ADGRA2, ADGRB2, ADGRB3, ADGRD2, ADGRG6, ADHFE1, ADIPOR1, ADIPOR2, ADK, ADM, ADORA1, ADORA2B, ADRB1, AGO3, AGPAT4, AGRN, AGTR1, AICDA, AK2, AK3, AKAP12, AKAP17A, AKAP4, AKR1C3, AKR7A2, AKT1S1, AKT2, AKT3, ALDH1L1, ALDH4A1, ALDH8A1, ALDOA, ALOX12B, ANAPC10, ANXA1, AP1S3, AP3B2, AP3M1, APEX1, APLN, APOBEC2, APOBEC3B, APPL1, APRT, AQP11, AQP2, AQP3, AQP5, AQP7, ARG2, ARHGAP10, ARHGAP12, ARHGAP24, ARHGAP35, ARHGAP6, ARHGDIA, ARHGEF19, ARHGEF2, ARHGEF38, ARID2, ARL8B, ARPP19, ARRB2, ARTN, ASAH2B, ASCL1, ASH2L, ASPH, ATF2, ATG12, ATG16L1, ATG9A, ATP1A2, ATP2B2, ATP2B4, ATP2C1, ATP5F1C, ATP5F1E, ATP5MC2, ATP6V0C, ATP6V0E2, ATP6V1G1, ATP6V1G3, ATXN1, ATXN3, AZI2, BABAM2, BAG2, BATF, BAX, BBC3, BCAT2, BCL2A1, BCL2L1, BCL2L11, BCL3, BDKRB2, BDNF, BEX1, BLOC1S3, BMI1, BMP8B, BOD1, BRCC3, BRS3, BTG1, BTG2, BTLA, BUD13, C1QBP, C5AR1, CACNA1B, CACNB1, CACNB4, CACNG1, CACNG2, CACNG3, CACNG7, CACNG8, CACYBP, CAMK2A, CAMK2B, CAMK2G, CAMKK2, CAPN7, CASC3, CASP12, CASP2, CASP3, CASP7, CASP8, CATSPER2, CAV2, CBR1, CBX3, CCL18, CCL28, CCL7, CCNB1, CCNB3, CCNC, CCND2, CCNG1, CCNG2, CCNH, CD163, CD226, CD3E, CD40LG, CD48, CD63, CD69, CD99, CDA, CDC25A, CDC42EP3, CDC42SE1, CDH19, CDH2, CDH20, CDH7, CDIPT, CDK1, CDK12, CDK15, CDK19, CDK5, CDK5R1, CDK6, CDK8, CDKN1A, CDKN1B, CDKN1C, CDKN2B, CDO1, CDX2, CDX4, CEBPD, CEBPE, CEMIP2, CER1, CFTR, CHAC2, CHAF1B, CHMP2B, CHP1, CHRNA2, CHRNB1, CHST1, CHST12, CHST14, CHST4, CHST7, CHUK, CIART, CLCN3, CLDN11, CLDN15, CLDN20, CLDN8, CLDN9, CLPP, CLTC, CLU, CNGB3, CNMD, CNN1, CNOT2, CNOT7, CNR1, COL20A1, COL25A1, COL4A2, COLEC12, COMT, COPB1, COPZ1, COX6B2, COX7A2L, COX7B, COX7C, COX8A, COX8C, CPA3, CPLX1, CPM, CPSF4, CPT1A, CPT2, CRB1, CREB3L1, CREBZF, CRHR1, CRHR2, CRK, CRKL, CS, CSF1, CSTB, CSTF1, CTBP1, CTF1, CTPS2, CTSB, CTSC, CTSE, CTSH, CTSL, CTSW, CTTN, CUL3, CX3CL1, CXADR, CXCL11, CXCL13, CXCL14, CXCL16, CXCL2, CXCL6, CXCL8, CXCR1, CXCR5, CYBRD1, CYCS, CYP24A1, CYP2C9, CYP2F1, CYP2J2, CYP2U1, CYP3A5, CYP4X1, CYP4Z1, CYTH1, DAB1, DAP3, DCAF6, DCP2, DCX, DDIT3, DDIT4, DEFB110, DEFB118, DEFB132, DFFA, DFFB, DHFR, DHFR2, DIABLO, DIAPH2, DIO2, DIRAS3, DKK3, DLAT, DLG2, DLG5, DNAJB7, DNAJB8, DNAJB9, DNAJC12, DNAJC2, DNAJC30, DNAJC5G, DNM3, DOHH, DOK2, DOK7, DOT1L, DPH6, DPP4, DPP9, DPPA4, DPYS, DR1, DSC2, DSE, DUSP10, DUSP18, DUSP2, DUSP4, DUSP5, DUT, DVL3, DYNC2H1, DYNLL1, DYNLRB1, DYRK1B, E2F2, E2F5, EBI3, ECE1, EDNRA, EEF1AKMT1, EEF2, EFNB3, EGR2, EGR4, EHMT1, EIF1AX, EIF3B, EIF3J, EIF4EBP2, EIF4EBP3, EIF4G2, EIF5A2, ELOVL2, EMP1, ENPP5, ENSA, ENTPD4, ENTPD7, EOMES, EPM2A, EPO, ERBB4, EREG, ERP29, ESR1, ESRRA, ETV3, EXO1, EZR, F2RL1, F2RL3, FAAH2, FABP4, FABP5, FANCC, FAP, FBXW7, FCER1A, FCGR1A, FGF20, FGF7, FICD, FIS1, FLAD1, FNIP1, FOS, FOSB, FOXC2, FOXO1, FOXO3, FRMD6, FRS2, FSCN1, FST, FTH1, FUNDC1, FURIN, FZD10, FZD3, FZD6, G6PC3, GAA, GABARAPL2, GABRA1, GABRB3, GABRP, GAD2, GALM, GAP43, GATA6, GATAD2A, GBE1, GBP5, GCG, GDF3, GDNF, GDPD1, GFPT2, GFRA4, GGCT, GHRHR, GJB6, GJB7, GJC3, GJD2, GK5, GLIS2, GLS, GMPS, GNA11, GNA13, GNAI2, GNAQ, GNAT1, GNB1, GNB3, GNE, GNG11, GNG12, GNG13, GNG4, GNG5, GNGT1, GNPDA2, GNPNAT1, GOSR1, GOT2, GPBAR1, GPKOW, GPR135, GPR143, GPR148, GPR15, GPR15LG, GPR17, GPR176, GPR180, GPR183, GPR19, GPR22, GPR26, GPR34, GPR4, GPRC5A, GPX1, GPX3, GPX5, GPX8, GRB2, GRIA1, GRIA4, GRIK1, GRIN1, GRIN2B, GRIN2D, GRK2, GRK6, GRM7, GSDMD, GSTA4, GSTK1, GSTM1, GSTM2, GTF2A2, GTF2H1, GTF2H3, GTF2H5, GYG2, GYS1, H2AX, H2AZ2, HADH, HADHA, HAND1, HAND2, HAP1, HBEGF, HCN1, HDAC2, HDAC8, HHAT, HHIP, HIPK2, HK1, HK3, HLA-B, HLA-DMB, HLA-DPB1, HLA-DRB5, HLA-E, HLA-F, HLA-G, HLCS, HMGCLL1, HNMT, HOMER1, HOMER3, HOXA1, HOXA10, HOXA3, HOXB3, HOXC4, HOXD10, HP, HPN, HPR, HS3ST1, HS3ST3B1, HS3ST4, HS3ST5, HSD17B3, HSPA2, HSPA4, HSPA8, HSPB7, HTR1A, HTR1F, HTR2A, HTR2B, HTR7, ICA1, ICAM4, ICOS, ID1, ID4, IDH1, IDH2, IFIT2, IFITM5, IFNA2, IGF1, IGFBP4, IGFBP5, IGFBP7, IL10RA, IL10RB, IL12A, IL12B, IL13RA1, IL16, IL18RAP, IL1A, IL1RAP, IL2, IL24, IL2RA, IL36B, IL36G, IL36RN, IL3RA, IL4, IL6, IL7, IL7R, IL9, IL9R, IMPA1, INMT, INPP5A, INS, IP6K1, IRAK4, IRF2, IRF5, IRS1, ISCU, ISL1, ISY1-RAB43, ITGA5, ITGAD, ITGAV, ITGB1, ITLN1, ITPR1, ITPR3, ITSN1, JAK2, JCHAIN, JMJD6, JUNB, KAT2B, KCNH2, KCNJ1, KCNJ12, KCNJ13, KCNJ2, KCNJ3, KCNJ6, KCNMB1, KCNT2, KDM5A, KDR, KIR3DL1, KIR3DL2, KIT, KITLG, KLF1, KLF11, KLF2, KLF4, KLF8, KLRB1, KLRC3, KLRD1, KMO, KPNA4, KPNA5, KREMEN2, KRT12, KRT13, KRT35, KRT72, KRT86, KYNU, LAMP2, LASP1, LBP, LBR, LCK, LCLAT1, LCN6, LDHA, LDHAL6B, LDLR, LEP, LIFR, LIN28A, LIN28B, LIPE, LMNA, LPAR4, LPAR5, LPAR6, LRP6, LRRC4C, LRRC8A, LRRTM2, LSM1, LSM11, LSM14A, LTA, LYN, MADD, MAF, MAFA, MAP1LC3A, MAP1LC3B, MAP2K1, MAP2K3, MAP2K4, MAP3K8, MAP4K3, MAP4K4, MAPK10, MAPK14, MAPK15, MAPK3, MAPK6, MAPK8IP1, MAPKAPK2, MAS1, MASP1, MATN3, MAX, MBD2, MBLAC2, MBTPS1, MCAM, MCCC2, MDH1B, MDK, MDM4, MED20, MED4, MEF2A, MEIS1, MEIS2, MEX3B, MICB, MIF, MINPP1, MIP, MIS12, MITF, MLH1, MMP1, MMP10, MMP25, MMP7, MOCS2, MOG, MPPED2, MPZ, MR1, MSH6, MSN, MT-ATP6, MT1X, MT2A, MTA1, MTA2, MTMR2, MTMR6, MTMR9, MTOR, MUC1, MYB, MYCN, MYL3, MYLIP, NADK2, NANOS1, NANP, NAPA, NARS2, NCF1, NCK2, NCOR2, NDN, NDP, NDST2, NDUFA1, NDUFA10, NDUFA11, NDUFA12, NDUFB1, NDUFB10, NDUFB4, NDUFS7, NECTIN1, NECTIN2, NEDD9, NEFH, NEFM, NEK2, NFATC2, NFE2L2, NFIA, NFIB, NFIC, NFIL3, NFIX, NFKB2, NHLH2, NKX2-1, NKX2-2, NKX2-5, NLRP10, NME1, NME3, NME6, NME7, NOCT, NPR3, NR3C2, NR6A1, NRBF2, NRG1, NRIP2, NSF, NSL1, NT5C2, NTF3, NTN4, NTN5, NTNG2, NUBP1, NUDT15, NUDT18, NUDT4, NUDT5, NUMBL, NUP43, NUP58, NXN, OAS2, OBP2A, OCLN, OPA1, OPN4, ORC5, ORC6, OXGR1, P2RY1, P2RY11, P4HB, PABPC4, PACSIN1, PAFAH1B1, PAFAH1B2, PAFAH1B3, PAIP1, PAIP2, PAM16, PAPOLB, PARD6B, PARN, PARP11, PAX2, PAX5, PAX6, PCBD1, PCBP1, PCGF6, PCK2, PCYOX1, PCYT1B, PDCD1, PDCD4, PDE10A, PDGFB, PDIA6, PDK4, PEA15, PEAK1, PERP, PFKFB3, PFN2, PGAM4, PHB1, PHF10, PHGDH, PHKB, PIAS4, PIK3C2G, PIK3R1, PIK3R2, PIK3R3, PIK3R6, PIP4K2B, PIP5K1A, PIP5K1C, PIPOX, PLA1A, PLA2G12A, PLA2G2D, PLA2G4A, PLA2G5, PLAGL1, PLAT, PLBD2, PLCB2, PLCB3, PLCL2, PLEKHA1, PLEKHA2, PLIN1, PLIN2, PLIN3, PLK2, PLPP1, PLPP3, PLPP5, PLPPR4, PLTP, PMAIP1, PMEPA1, PMP2, PMPCB, PMS2, PNLIPRP3, PNPT1, PODXL2, POLR1C, POLR2C, POLR2J, POU3F1, POU5F1, PPBP, PPCS, PPFIA3, PPID, PPM1F, PPP1CC, PPP1R14D, PPP2CA, PPP2CB, PPP2R2A, PPP2R3A, PPP2R5C, PPP3CC, PPP3R1, PPP4C, PRKAB2, PRKACB, PRKAG2, PRKAR1A, PRKAR1B, PRKCE, PRKCI, PRKD1, PRKD3, PRKRA, PRKX, PRMT2, PROC, PRPF19, PRPF3, PRPF39, PRSS38, PRTN3, PRUNE1, PSEN2, PSMA1, PSMA5, PSMB8, PSMC1, PSMD10, PSMD8, PSME3, PSPN, PTDSS2, PTEN, PTGER3, PTGER4, PTGR1, PTH, PTHLH, PTK2, PTPMT1, PTPN4, PTPRG, PTPRJ, PTPRM, PTPRO, PTS, PYCARD, QKI, RAB27A, RAB39A, RAB4A, RAB6A, RAB8B, RAB9B, RAD21, RAE1, RALB, RAP1B, RAP2A, RAP2B, RAPGEF4, RARB, RARG, RASA1, RASD1, RBM38, RBP2, RBP5, RCAN1, RDH11, RDH12, RDH8, RELN, RFK, RFXAP, RGS1, RGS10, RGS14, RGS17, RGS2, RGS3, RGS8, RHOA, RHOC, RHOJ, RHPN2, RILP, RIMS1, RLN1, RNASE2, RNASE3, RND3, RNF4, ROCK1, ROCK2, ROR1, RORA, RORB, RPA4, RPE, RPL13A, RPL14, RPL15, RPL23, RPL31, RPL39, RPL7, RPS17, RPS23, RPS6KA5, RRAS2, RRM1, RRM2, RSAD2, RTN4, RUNX1, RUVBL2, RYK, S100A12, S100A7A, S100B, S1PR3, SACS, SAV1, SCD5, SCN3B, SCN4B, SCN7A, SCP2, SDC1, SDHD, SEC61A1, SEC61B, SELENOI, SELENOT, SEMA3D, SEMA4D, SEPTIN14, SERBP1, SERPINB1, SERPINE1, SET, SF1, SFTPA2, SGCD, SGK1, SGMS1, SGMS2, SGSH, SGSM3, SH2D3C, SH3GL1, SH3GLB2, SH3KBP1, SIGLEC5, SIN3B, SIRPA, SIRT6, SIX1, SIX4, SKA1, SKP2, SLC10A1, SLC10A2, SLC11A1, SLC12A5, SLC16A2, SLC17A1, SLC17A6, SLC18A3, SLC1A1, SLC1A5, SLC1A7, SLC22A16, SLC25A3, SLC25A42, SLC27A3, SLC2A1, SLC2A5, SLC32A1, SLC4A1, SLC52A1, SLC52A2, SLC6A1, SLC7A1, SLC7A5, SLC9A1, SLC9A2, SLC9A3, SLPI, SMAD2, SMAD7, SMAD9, SMARCA5, SMS, SMUG1, SNAP25, SNCB, SNRPC, SNRPG, SNTB2, SNX9, SOCS3, SOD2, SOD3, SOSTDC1, SOX1, SOX10, SOX4, SOX8, SP1, SPC24, SPC25, SPCS2, SPRY2, SPTSSB, SRC, SRGN, SRP72, SSH2, SSR1, SSR3, STAT1, STK3, STYX, SUCLA2, SUMF1, SUMO1, SUV39H1, SYNCRIP, SYT2, SYT5, SYT7, TAAR2, TAAR5, TAC1, TAF13, TAFAZZIN, TARBP2, TARDBP, TARS1, TAS2R30, TAS2R50, TBK1, TCEA1, TCF12, TCF15, TCF21, TCF4, TCF7L2, TDO2, TEAD1, TEK, TERF1, TFAM, TFAP2A, TFAP2B, TFAP2C, TFDP1, TFPI2, TFRC, TGFA, TGFBR1, TGIF1, TGM7, THOP1, THRA, TIGAR, TIMD4, TIMP3, TINF2, TLE1, TMPRSS11A, TMPRSS11E, TMPRSS4, TMSB4Y, TNFRSF11A, TNFRSF13B, TNFSF10, TNFSF11, TNFSF12-TNFSF13, TNFSF13, TNFSF14, TNFSF15, TNFSF4, TNFSF8, TNIP1, TNK2, TNNC1, TNNI1, TNPO2, TNS2, TOB1, TOMM7, TP53AIP1, TP53BP2, TPD52, TPM1, TPT1, TRAF5, TRIB3, TRPA1, TRPV6, TSC1, TSC22D3, TSEN34, TSPAN1, TSPAN4, TTK, TUBA1A, TUBA1C, TUBB2A, TUT4, TWIST1, TYMS, UBAC2, UBE2D1, UBE2D2, UBE2D3, UBE2D4, UBE2E1, UBE2E2, UBE2E3, UBE2G1, UBE2L6, UBE2N, UBE2Q2, UBE2V1, UBE2V2, UBE2W, UBE2Z, UBXN4, UCHL1, UCK2, UGP2, UGT2B10, UGT2B15, UGT8, ULBP1, UPRT, UQCRH, USP1, USP2, USP28, USP33, USP39, USP45, USP46, USP48, USP51, USP6, UST, UVRAG, UXS1, VAMP3, VANGL1, VASH2, VEGFC, VIP, VPS25, VPS26A, VPS36, VSTM1, VTN, WASL, WDR35, WEE1, WIPI2, WNT2B, WNT5A, WWTR1, XCL1, XCL2, YES1, YPEL3, YWHAB, ZDHHC21, ZEB1, ZEB2, ZFHX3, ZNF217, ZNF350, ZNF423, ZWILCH
Column: PHY2-12-e16016-s002.xlsx-2-Unnamed_5

Genes (658): ABCG4, ABL1, ACAT2, ACOD1, ACP1, ADAM29, ADAMDEC1, ADGRD2, ADGRF5, ADGRL4, ADORA1, ADRA2B, ADRB3, AFMID, AGPAT1, AGPAT2, AGTRAP, AK7, AKAP3, AKAP4, AKT1, AKT2, ALDH1A3, ALDH3B1, ALDH3B2, ALOX12, ANGPT4, ANGPTL4, ANKFY1, ANXA2, AOC1, AP1S1, AP2M1, AP3B2, APLN, APLNR, APOC2, APOC4, APPL2, AQP10, ARAF, ARF1, ARF5, ARHGAP1, ARHGDIA, ARRB2, ASIC1, ATP1A3, ATP6AP2, ATP6V0E2, BAAT, BAK1, BCL2L1, BCL2L10, BCL6, BDH2, BET1L, BEX2, BIRC2, BLOC1S1, BMAL1, BMP2, BMP6, BRD4, BTG2, C1QA, CACNB1, CACNG7, CACNG8, CALB2, CALML5, CALR, CAMK1D, CAMK1G, CANT1, CAPN11, CASP14, CASP9, CASQ2, CAV1, CAV3, CBR1, CBX7, CBX8, CCDC51, CCL22, CCL3, CCL5, CCL8, CCR7, CD1C, CD226, CD28, CD34, CD3E, CD40, CD40LG, CD74, CD79A, CD80, CD82, CD8B, CDADC1, CDH15, CDH18, CDH22, CDHR5, CDK18, CDKN1A, CELSR2, CENPL, CES3, CES4A, CETN2, CHAF1A, CHPF, CHRNA10, CHRNA4, CHRNB2, CHRND, CHST2, CIAO3, CKS1B, CLCF1, CLDN11, CLDN2, CLDN9, CLEC10A, CNKSR1, CNN1, CNTNAP1, COL1A2, COL5A3, COL8A2, COL9A2, COX6A1, CPLX1, CPLX2, CPLX3, CPS1, CRABP1, CREB3L2, CREB5, CREM, CRHR1, CSF1R, CSF2RB, CSTF1, CTNND1, CTSB, CX3CL1, CX3CR1, CXADR, CXCL12, CXCL16, CYC1, CYP21A2, CYP26B1, CYP2B6, CYP2W1, CYP3A5, CYP8B1, DBH, DDX17, DES, DHFR, DHH, DHRS11, DHX58, DIABLO, DIS3L, DLAT, DLG4, DNAJC14, DNM1, DOHH, DOK1, DPF1, DPM2, DPPA4, DPYSL5, DTX3, DTYMK, DUSP10, DUSP2, DUSP8, DUSP9, DYNLRB1, DYRK1A, DYRK1B, E2F6, EDN1, EEF1AKMT1, EIF4G3, EIF5A2, ELK1, ELOB, ENTPD2, ENTPD8, EPHA10, EPHA8, EPHB4, EPM2A, EPO, EREG, ETV3, EXOSC3, EYA3, F2RL2, F3, F7, FAAH, FABP1, FABP7, FADS2, FBLIM1, FCGR1A, FFAR3, FGF1, FGF18, FGFR4, FGFRL1, FIS1, FOSL2, FOXO4, FOXP3, FPGS, FPR1, GABRG2, GALM, GATAD2B, GBP2, GCAT, GCDH, GGT6, GGT7, GIT1, GJD2, GLIS2, GLMP, GLP1R, GNA11, GNA13, GNAI2, GNAT1, GNB3, GNG7, GNPDA2, GPD1, GPI, GPR108, GPR137, GPR153, GPR156, GPR15LG, GPR173, GPR20, GPR37L1, GPRC5C, GRB2, GRIN1, GRIN2B, GRM3, GSK3A, GSTA4, GSTM1, GZMB, H1-10, H2BW2, HAND2, HAP1, HDAC8, HELZ2, HERPUD1, HHAT, HIBADH, HIF1A, HIF3A, HLA-DQB2, HLA-DRB5, HMGA1, HMGA2, HNRNPA1, HOXB1, HOXB4, HOXB5, HOXD4, HPGDS, HR, HSP90AB1, HSPB6, HTR6, ID1, ID4, IDH3B, IFI6, IFNAR1, IGF1, IGF1R, IGF2, IGF2BP1, IHH, IL11, IL17C, IL18, IL1RN, IL2RA, IL2RB, IL33, IL36RN, IL6ST, ILK, IRS2, ITGA3, ITGB7, IVD, JUND, KCNH2, KCNJ10, KCNJ11, KCNJ12, KCNJ5, KCNJ6, KCNJ9, KCNQ3, KDM6B, KHSRP, KLK10, KLK4, KLK7, KLK9, KLKB1, KMO, KRT1, KRT13, KRT15, KRT23, KRT24, KRT71, KRT80, KRT84, KRT85, L1CAM, LAMC3, LASP1, LAT2, LDB1, LDHD, LEP, LIAS, LIFR, LILRB1, LMTK3, LPCAT3, LPIN3, LRP8, LRRC38, LRRC52, LRRC8E, LSS, MAD2L2, MAFF, MAP2K3, MAP2K4, MAP2K6, MAP3K13, MAP4K1, MAP4K2, MAPK4, MAPKAPK2, MAPT, MARK2, MAT1A, MCAM, MDK, MEFV, MID1, MINK1, MKNK2, MLNR, MLXIPL, MMP24, MOCOS, MOCS2, MOCS3, MPZ, MT1M, MTHFR, MXD1, MYC, MYL12A, MYL2, MYO5C, MYRF, NAPA, NCAN, NCOR1, NCOR2, NDEL1, NDP, NECTIN1, NEUROG2, NF2, NFIC, NFIX, NGF, NGFR, NKX3-1, NLGN2, NME4, NMNAT1, NMUR1, NOS1, NPBWR1, NPFFR1, NR1D1, NR2C2, NRG1, NRXN2, NTF4, NTSR1, NUDT1, NUDT18, OXCT1, P2RX6, P2RY8, PABPN1, PACSIN1, PADI1, PADI3, PAG1, PAK4, PAK5, PALD1, PALM2AKAP2, PAOX, PAX2, PAX5, PCBD2, PDE1B, PDE4A, PDE6G, PDX1, PDXP, PEA15, PEBP1, PFN1, PGAM2, PHLPP1, PHOSPHO1, PIK3CG, PIK3R2, PIP5K1C, PLA2G12B, PLA2G2D, PLA2G2F, PLA2G6, PLAAT4, PLCB2, PLCH2, PLEKHA4, PLK1, PLK5, PLPPR2, PNCK, PNPLA2, PNPLA3, POLR1D, POMC, POU2F2, PPARD, PPARG, PPM1E, PPP1R12C, PPP2CA, PPP2R1A, PPP2R2D, PPP2R5E, PPP5C, PRC1, PRDX2, PRKACA, PRKAR1B, PRKCA, PRPF31, PRPF38A, PRR5L, PSAP, PSMA1, PSMB11, PSMB8, PSMD3, PTGES3, PTHLH, PTPA, PXN, RAB11FIP2, RAB11FIP3, RAB35, RAB3A, RARA, RARG, RASA1, RBX1, RDH8, RGS11, RHO, RHOG, RND3, RNF168, RPH3A, RPL22, RPL39L, RPS15A, RRAS, RUNX3, RXFP1, RXRB, RYR2, S100Z, S1PR3, SAA4, SALL4, SASS6, SCN3B, SCN4A, SCN4B, SELPLG, SEMA4G, SEMA6A, SEMA6B, SEPTIN4, SEPTIN5, SEPTIN6, SEPTIN9, SESN2, SF3B3, SFRP5, SGCD, SH2B1, SH3GL1, SHANK2, SIRPA, SIRT2, SIX3, SLC11A1, SLC17A7, SLC23A3, SLC25A42, SLC25A6, SLC27A5, SLC36A1, SLC4A1, SLC4A2, SLC8A2, SLC9A1, SLC9A8, SMARCC2, SNCG, SNRNP40, SNRNP70, SOCS3, SORBS1, SORBS3, SORD, SOST, SOX1, SOX12, SOX13, SOX4, SPR, SREBF2, SRF, SRGAP1, SRY, SSR1, SSR2, SSR4, SSTR5, ST13, STAT2, STIM1, STK11, STMN1, STMN3, SUFU, SUV39H1, SYN1, SYNGAP1, SYT11, SYT12, SYT4, SYT7, TAF9B, TAOK3, TBP, TCF7, TCF7L2, TEAD2, TERF1, TFE3, TFPI, TGM2, TGM3, THRA, THRSP, THY1, TIE1, TIMM22, TIMM23, TIMP2, TINF2, TLE3, TM7SF2, TMPRSS11D, TNFRSF13C, TNFRSF1B, TNFSF12, TNNI1, TNNT2, TP73, TPTE2, TRAF4, TSC1, TSLP, TSPAN3, TXNDC2, TXNL4A, U2AF2, UBE2E3, UBE2G2, UBE2V1, UBE2Z, UBTF, UCK2, USP22, USP25, USP5, VAMP2, VANGL1, VAV2, VDR, VPS37B, VRK2, WARS2, WBP11, WEE1, WNT3, WNT7B, WNT9A, XYLT1, YPEL3, YWHAE, YWHAH, ZBTB16, ZFP36, ZKSCAN3, ZYX
Column: PHY2-12-e16016-s002.xlsx-3-Unnamed_5

Paper: PMC11065700 (part 1 of 3)
